Paper: PMC3928245
Source: Rummagene, which extracts columns of genes from supplementary tables. Genes are given as human symbols even where the study used another organism, and not in the table's order.

Column: pone.0088561.s004.xls-Genes-Ensembl_Gene_Name
Caption: SCA and SCAW, respectively, and a total of 309 unique genes were observed ( **File S2**)  Genes mapping against the loci detected for scrotal circumference in Nellore cattle. (XLS)  Click here for additional data file
Genes (152): ABCB5, ACD, AGRP, ARFGEF1, ARMC1, ASPH, ATP6V0D1, ATP6V1D, AVEN, BHLHE22, BPNT2, CA7, CA8, CARMIL2, CBFB, CDH16, CENPT, CES3, CES4A, CHCHD7, CHD7, CHRM5, CIAO2B, CLVS1, CMTM4, COPS5, CPA6, CRH, CSPP1, CTCF, DDX28, DNAH11, DNAJC5B, DPEP2, DPEP3, DUS2, DYNC1LI2, E2F4, EDC4, EIF2AK4, EIF2S1, ELMO3, EMC4, ESRP2, FAM110B, FHOD1, FSIP1, GFOD2, GGH, GPR151, GPR176, H3-5, HSF4, ITGB8, KCTD19, LARS1, LCAT, LPCAT4, LRRC36, LYN, LYPLA1, MAGEL2, MATCAP1, MRPL15, MTFR1, MYBL1, NAE1, NDN, NOL3, NOP10, NPBWR1, NSMAF, NUTF2, OPRK1, OR11H6, OR4F15, OR4K1, OR4K14, OR4K15, OR4K2, OR4K5, OR4L1, OR4N2, OR4N4, OR4N5, OR4Q2, OR4Q3, OR5D13, PALS1, PDE5A, PDE7A, PDP2, PENK, PLA2G15, PLAC8L1, PLAG1, PLEK2, PLEKHG4, PLEKHH1, POLR2K, PPP2R2B, PREX2, PRKDC, PSKH1, PSMB10, RAB2A, RANBP10, RBM27, RGS20, RIPOR1, RP1, RPL39, RPS20, RRAD, RYR3, SDCBP, SDR16C5, SGK3, SH3RF2, SLC12A4, SLC12A6, SLC7A6, SLC7A6OS, SLC9A5, SNAI2, SNRPN, SOX17, SP4, SP8, SPIDR, SULF1, TCEA1, TCERG1, TERB1, TGS1, THAP11, THBS1, TMEM208, TMEM229B, TMEM68, TOX, TPPP3, TRADD, TRIM55, TSNAXIP1, TTPA, UBE2V2, UBE3A, UBXN2B, VCPIP1, XKR4, ZDHHC1
